Paper: PMC2967746
Gene lists read by software from the paper's tables and supplementary files (Rummagene). Names were converted to human gene symbols, whatever the organism studied; row order is not kept.

Column: 1471-2105-11-S9-S5.nxml--Genes
Caption: and selected the setting with mutual information difference scheme based upon ten features (Table **3**)  The top ten genes selected by mRMR ordered by the mRMR scoreIL2RBLAG3RASGRP1CD8AXCL1ZAP70CD79AFMNL1KLRK1CST7
Genes (12): CD247, CD3D, CD3G, CD8A, GZMB, GZMK, IL2RB, KLRK1, LAG3, NKG7, SH2D1A, ZAP70

Column: 1471-2105-11-S9-S5.nxml--Name
Genes (10): CD79A, CD8A, CST7, FMNL1, IL2RB, KLRK1, LAG3, RASGRP1, XCL1, ZAP70
